Paper: PMC12616907
Source: Rummagene, which extracts columns of genes from supplementary tables. Genes are given as human symbols even where the study used another organism, and not in the table's order.

Column: 40104_2025_1278_MOESM7_ESM.xlsx-GO_Macrophages-Input
Genes (9): EDNRB, ENPP2, GJA1, PPARGC1A, SATB1, RSPO3, ESR1, APOB, PTN
